Paper: PMC11527887
Gene lists read by software from the paper's tables and supplementary files (Rummagene). Names were converted to human gene symbols, whatever the organism studied; row order is not kept.

Column: 41598_2024_77933_MOESM4_ESM.docx-1-Name
Genes (11): BCL2, CCNA2, CCNB1, CDC25C, CDK1, CDK2, IFI27, MDM2, TP53, TSPO, VDAC1
